Paper: PMC6637524
Source: Rummagene, which extracts columns of genes from supplementary tables. Genes are given as human symbols even where the study used another organism, and not in the table's order.

Column: 12863_2019_765_MOESM2_ESM.docx-10-Gene
Caption: the QQ plot is depicted in Additional file 1: Figure S8. As expected, both rs14**2**  Table S1. Top genome-wide significant SNPs in meta-analysis and on each independent study. Table S2. Top genome-wide significant SNPs in conditional meta-analysis and on each independent study. Table S3. Association tests conditioning for each of the lead signals in the OCA/HERC2/APBA2 region of Chromosome 15, for the Cape Verde and Cuba samples, separately. Tables S4-S5. Omnibus tests in the Cape Verde and Cuba samples separately, based on haplotypes from our lead signals (rs1448484, rs1667392, rs36194177, rs2636060). Table S6. Follow-up results of all genome-wide signals identified from our meta-analysis in an East African sample. Table S7. Follow-up of tanning response signals in our meta-analysis. Table S8. Follow-up of skin pigmentation signals identified in a recent GWAS in a large Latin American sample in our meta-analysis. (DOCX 75 kb)
Genes (16): ATP11A, BNC2, DCT, DSTYK, EMX2, IRF4, KIAA0930, MC1R, PDE4B, PPARGC1B, SLC24A4, SLC45A2, TPCN2, TRPS1, TYR, TYRP1

Column: 12863_2019_765_MOESM2_ESM.docx-11-Skin_pigmentation_GWAS_in_Latin_Americans_3
Genes (14): DSTYK, EMX2, GRM5, HERC2, IRF4, MC1R, MFSD12, MPST, OCA2, SLC24A5, SLC45A2, TYR, TYRP1, WFDC5
